Gene lists read by software from the paper's tables and supplementary files (Rummagene). Names were converted to human gene symbols, whatever the organism studied; row order is not kept.

Genes (6): ATP5PF, F2, F3, F5, F7, F8
Column: 12936_2022_Article_4042.nxml--Formulation
Caption: homogenous and had no visible particles and precipitates; their particle sizes were relatively small (**1**)  Ingredients and proportions of each component in preparation of DQ liposome formulationF1F2F3F4F5F6F7F8

Paper: PMC8785525
